Paper: PMC3544818
Gene lists read by software from the paper's tables and supplementary files (Rummagene). Names were converted to human gene symbols, whatever the organism studied; row order is not kept.

Column: pone.0053037.s002.xls-Sheet1-Unnamed_6
Caption: **Table S2**  Results of eQTL analyses for the selected significant SLE-associated SNPs that have eQTL effects not on the corresponding “identified” genes but on other genes. Note: N/A:not available;“Score”: −log10 (P); LCLs: lymphoblastoid cell lines; transcript-QTL: transcript expression levels against SNPs; exon-QTL: quantified reads for known exons by RNA sequencing against SNPs; sQTL: splicing QTL; PP-eqtl: posterior probability-eqtl; Database#: http://eqtl.uchicago.edu/cgi-bin/gbrowse/eqtl; PMID for eQTL: PubMed ID for eQTL results. “Gene 1” and “Gene 2”are the nearby genes physically located at two sides of SNP. “GRAIL p-value “and “Implicated gene” are the results from Gene Relationships Across Implicated Loci (GRAIL) analyses.(XLS)  Click here for additional data file
Genes (26): HLA-DQB2, GPSM3, BLK, PSG1, FAM167A, PRRC2A, PSORS1C1, NOTCH4, CSNK2B, KCP, MSH5, BAG6, HLA-DQA1, HIP1, HLA-DRA, OR12D3, ZNF689, ABCF1, ABT1, BTN2A1, TNXB, HLA-DQA2, HLA-DRB1, VARS2, HLA-DQB1, IER3

Column: pone.0053037.s002.xls-Sheet1-Unnamed_7
Genes (28): PRR14, NOTCH4, IRF5, BTN1A1, HLA-DOB, OR12D3, VARS2, CSNK2B, MICB, ABCF1, HLA-B, DDR1, TNXB, MSH5, GPSM3, BLK, HIP1, HLA-DQB2, PSG1, TSBP1, ZNF322, HLA-DQA2, HLA-DQA1, HLA-DRA, PRRC2A, BTN2A1, PSORS1C1, BAG6

Column: pone.0053037.s002.xls-Sheet1-Unnamed_8
Genes (13): ZNF391, H2AC12, BLK, ZBTB12, HLA-DRA, UBD, TRIM38, ITGAL, IRF5, IER3, TNF, HLA-DQB2, POU5F1

Column: pone.0053037.s002.xls-Sheet1-Unnamed_10
Genes (26): HLA-DRA, SRCAP, HLA-DMB, HLA-DQB1, HLA-DRB5, HLA-DMA, HLA-DRB1, HLA-DQA2, ERG, TNPO3, BLK, HLA-G, ZFP57, BTN3A2, HLA-DOB, HLA-A, VARS2, HLA-DPB1, MICA, LY6G6D, HLA-DQA1, HLA-C, H2BC5, HEMK2, FAM167A, HFE

Column: pone.0053037.s001.xls-Sheet5-Unnamed_7
Caption: **Table S1**  The selected association results (p<10-7) from previous 8 published studies. Note: N/A: not available; PMID: PubMed ID. “Gene 1” and “Gene 2” are the nearby genes physically located at two sides of SNP. “GRAIL p-value” and “Implicated gene” are the results from Gene Relationships Across Implicated Loci (GRAIL) analyses. * associated with anti-dsDNA negative SLE; #associated with anti-dsDNA positive SLE.(XLS)  Click here for additional data file
Genes (30): ZBTB12, TNIP1, TNFAIP3, HLA-DRA, PRDM1, TRIM38, STAT1, UBD, H2AC12, RPP14, BLK, BANK1, TNF, POU5F1, IRF7, ITGAX, ETS1, SLC15A4, IKZF1, DDX6, ZNF391, IER3, HLA-DQB2, ITGAL, GPX5, IRF5, UBE2L3, TNFSF4, LRRC18, RASGRP3

Column: pone.0053037.s001.xls-Sheet5-Unnamed_8
Genes (60): OR12D3, H1-5, BAG6, ZBTB12, STAT4, MUCL3, BTN2A1, ZSCAN31, TNFSF4, FAM167A, PSORS1C1, KCP, ELF1, PSG1, HLA-DQA2, ETS1, HLA-DQB1, ZNF689, BTN3A2, HIP1, NOTCH4, SLC15A4, PRRC2A, TREH, ABT1, MICA, DXO, TNFAIP3, HLA-DRB1, HLA-DQB2, GPSM3, PGBD1, SPMIP7, MSH5, BTNL2, VARS2, HLA-DQA1, RIMBP3C, ZSCAN26, BLK, ITGAM, TNPO3, IER3, HLA-DRA, CFB, ABCF1, BANK1, PXK, TNXB, ITGAX, RASGRP3, WDFY4, TCF19, TNIP1, CSNK2B, EHMT2, H2BC15, PHRF1, PRDM1, TSBP1

Column: pone.0053037.s001.xls-Sheet5-Unnamed_9
Genes (60): TCF19, ELF1, STAT4, BTN2A1, TNIP1, HLA-DQA1, HLA-DOB, NOTCH4, BTN3A2, BAG6, PHRF1, ZBTB12, ATG5, IKZF1, PXK, DXO, CFB, H1-5, ZSCAN31, TNXB, CSNK2B, HLA-DRA, TNFAIP3, VARS2, UBE2L3, ABCF1, WDFY4, DDX6, PSG1, SLC15A4, HLA-DQB2, BTNL2, GPSM3, BLK, ETS1, TSBP1, HIP1, MSH5, MICB, ZNF322, BANK1, IRF5, RASGRP3, ITGAM, ZSCAN26, PRRC2A, C6orf15, BTN1A1, ITGAX, EHMT2, MICA, DDR1, OR12D3, TNPO3, HLA-B, PRR14, PSORS1C1, MUCL3, HLA-DQA2, PGBD1
